Paper: PMC4705753
Source: Rummagene, which extracts columns of genes from supplementary tables. Genes are given as human symbols even where the study used another organism, and not in the table's order.

Column: 13229_2015_64_MOESM1_ESM.docx-0-Controls
Genes (7): C6, C9, C7, C4A, C5, C2, C3

Column: 13229_2015_64_MOESM1_ESM.docx-5-Gene
Genes (9): AP4B1, MED23, MECP2, NONO, AFF2, MED12, TRAPPC9, TTI2, HERC1
